Gene lists read by software from the paper's tables and supplementary files (Rummagene). Names were converted to human gene symbols, whatever the organism studied; row order is not kept.

Genes (7): CARM1, PRMT6, PRMT1, PRMT7, PRMT5, PRMT2, PRMT3
Column: main.nxml-Table_1-PRMTs

Paper: PMC12212703
